Paper: PMC11348150
Gene lists read by software from the paper's tables and supplementary files (Rummagene). Names were converted to human gene symbols, whatever the organism studied; row order is not kept.

Column: pnas.2312511121.sapp.pdf-13-Unnamed_0
Genes (11): CALB2, DGKI, DGKZ, GNAI2, GRM1, NRGN, PDE4B, PPP1CC, PRKCB, SLC8A1, SLC8A3

Column: pnas.2312511121.sapp.pdf-13-A2
Genes (8): CAMK2B, DGKG, DGKH, GNAQ, PLA2G4A, PPP1CA, PRKAR2A, PRKCA

Column: pnas.2312511121.sapp.pdf-14-Unnamed_0
Genes (6): CACNA1C, CACNA1D, CACNA1I, HCN1, KCNB1, KCNQ3

Column: pnas.2312511121.sapp.pdf-14-B2
Genes (7): CACNA1C, CACNA1D, HCN1, KCND3, KCNK4, SCN1B, SCN9A

Column: pnas.2312511121.sapp.pdf-15-CACNA1A
Genes (114): CACNA1B, CACNA1C, CACNA1D, CACNA1E, CACNA1F, CACNA1G, CACNA1H, CACNA1I, CACNA1S, CACNA2D1, CACNA2D2, CACNA2D3, CACNA2D4, CACNB1, CACNB2, CACNB3, CACNB4, CACNG1, CACNG2, CACNG3, CACNG4, CACNG5, CACNG6, CACNG7, CACNG8, KCNA1, KCNA10, KCNA2, KCNA3, KCNA4, KCNA5, KCNA6, KCNA7, KCNB1, KCNB2, KCNC1, KCNC2, KCNC3, KCNC4, KCND1, KCND2, KCND3, KCNF1, KCNG1, KCNG2, KCNG3, KCNG4, KCNH1, KCNH2, KCNH3, KCNH4, KCNH5, KCNH6, KCNH7, KCNH8, KCNJ1, KCNJ10, KCNJ11, KCNJ12, KCNJ13, KCNJ14, KCNJ15, KCNJ16, KCNJ17, KCNJ2, KCNJ3, KCNJ4, KCNJ5, KCNJ6, KCNJ8, KCNJ9, KCNK1, KCNK10, KCNK12, KCNK13, KCNK15, KCNK16, KCNK17, KCNK18, KCNK2, KCNK3, KCNK4, KCNK5, KCNK6, KCNK7, KCNK9, KCNN1, KCNN2, KCNN3, KCNN4, KCNQ1, KCNQ2, KCNQ3, KCNQ4, KCNQ5, KCNS1, KCNS2, KCNS3, KCNT1, KCNT2, SCN10A, SCN11A, SCN1A, SCN1B, SCN2A, SCN2B, SCN3A, SCN3B, SCN4A, SCN4B, SCN5A, SCN7A, SCN8A, SCN9A

Column: pnas.2312511121.sapp.pdf-15-KCNU1
Genes (101): ATP2A1, ATP2A2, ATP2A3, ATP2B1, ATP2B2, ATP2B3, ATP2B4, ATP2C1, ATP2C2, CATSPER1, CATSPER2, CATSPER3, CATSPER4, CATSPERB, CATSPERD, CATSPERE, CATSPERG, CATSPERZ, GRIA1, GRIA2, GRIA3, GRIA4, GRID1, GRID2, GRID2IP, HCN1, HCN2, HCN3, HCN4, ITPR1, ITPR2, ITPR3, ITPRIP, KCNAB1, KCNAB2, KCNAB3, KCNE1, KCNE2, KCNE3, KCNE4, KCNE5, KCNIP1, KCNIP2, KCNIP3, KCNIP4, KCNMA1, KCNMB1, KCNMB2, KCNMB3, KCNMB4, KCNV1, KCNV2, NKAIN1, NKAIN2, NKAIN3, NKAIN4, SLC12A1, SLC12A2, SLC12A3, SLC12A4, SLC12A5, SLC12A6, SLC12A7, SLC12A8, SLC12A9, SLC24A1, SLC24A2, SLC24A3, SLC24A4, SLC24A5, SLC32A1, SLC44A1, SLC44A2, SLC44A3, SLC44A4, SLC44A5, SLC8A1, SLC8A2, SLC8A3, SLC8B1, TRPC1, TRPC3, TRPC4, TRPC4AP, TRPC5, TRPC6, TRPC7, TRPM1, TRPM2, TRPM3, TRPM4, TRPM5, TRPM6, TRPM7, TRPM8, TRPV1, TRPV2, TRPV3, TRPV4, TRPV5, TRPV6

Column: pnas.2312511121.sapp.pdf-15-GRIN1
Genes (110): ADCY1, ADCY10, ADCY2, ADCY3, ADCY4, ADCY5, ADCY6, ADCY7, ADCY8, ADCY9, AKAP1, AKAP10, AKAP11, AKAP12, AKAP13, AKAP14, AKAP17A, AKAP3, AKAP4, AKAP5, AKAP6, AKAP7, AKAP8, AKAP9, CAMK2A, CAMK2B, CAMK2D, CAMK2G, CHRNA1, CHRNA10, CHRNA2, CHRNA3, CHRNA4, CHRNA5, CHRNA6, CHRNA7, CHRNA9, CHRNB1, CHRNB2, CHRNB3, CHRNB4, CHRND, CHRNE, CHRNG, GABBR1, GABBR2, GABRA1, GABRA2, GABRA3, GABRA4, GABRA5, GABRA6, GABRB1, GABRB2, GABRB3, GABRD, GABRE, GABRG1, GABRG2, GABRG3, GABRP, GABRQ, GABRR1, GABRR2, GABRR3, GRIN2A, GRIN2B, GRIN2C, GRIN2D, GRIN3A, GRIN3B, GRM1, GRM2, GRM3, GRM4, GRM5, PALM2AKAP2, PLCB1, PLCB2, PLCB3, PLCB4, PLCD1, PLCD3, PLCD4, PLCE1, PLCG1, PLCG2, PLCH1, PRKACA, PRKACB, PRKACG, PRKAR1A, PRKAR1B, PRKAR2A, PRKAR2B, PRKCA, PRKCB, PRKCD, PRKCE, PRKCG, PRKCH, PRKCI, PRKCQ, PRKCZ, PRKD1, PRKD2, PRKD3, PRKG1, PRKG2, SPHKAP

Column: pnas.2312511121.sapp.pdf-15-PLCH2
Genes (104): ADRA1A, ADRA1B, ADRA1D, ADRA2A, ADRA2B, ADRA2C, ADRB1, ADRB2, ADRB3, ANP32A, ANP32B, ANP32D, ANP32E, ATF4, CALM1, CALM2, CALM3, CALN1, CREB1, CREB3, CREB3L1, CREB3L2, CREB3L3, CREB3L4, CREB5, CREBL2, DRD1, DRD2, DRD3, DRD4, DRD5, GNA11, GNA12, GNA13, GNA14, GNA15, GNAI1, GNAI2, GNAI3, GNAL, GNAO1, GNAQ, GNAS, GNAZ, GNB1, GNB1L, GNB2, GNB3, GNB4, GNB5, GNG10, GNG11, GNG12, GNG13, GNG14, GNG2, GNG3, GNG4, GNG5, GNG7, GNG8, GPS1, GPS2, GPSM1, GPSM2, GPSM3, HTR1A, HTR1B, HTR1D, HTR1E, HTR1F, HTR2A, HTR2B, HTR2C, HTR3A, HTR3B, HTR3C, HTR3D, HTR3E, PLCL1, PLCL2, RGS1, RGS10, RGS11, RGS12, RGS13, RGS14, RGS16, RGS17, RGS18, RGS19, RGS2, RGS20, RGS21, RGS22, RGS3, RGS4, RGS5, RGS6, RGS7, RGS7BP, RGS8, RGS9, RGS9BP

Column: pnas.2312511121.sapp.pdf-15-HTR4
Genes (112): CALB1, CALB2, CHRM1, CHRM2, CHRM3, CHRM4, CHRM5, DGKA, DGKB, DGKD, DGKE, DGKG, DGKH, DGKI, DGKK, HTR5A, HTR6, HTR7, NRGN, OPRD1, OPRK1, OPRL1, OPRM1, OPRPN, PDE10A, PDE11A, PDE1A, PDE1B, PDE1C, PDE2A, PDE3A, PDE3B, PDE4A, PDE4B, PDE4C, PDE4D, PDE4DIP, PDE5A, PDE6A, PDE6B, PDE6C, PDE6D, PDE6G, PDE6H, PDE7A, PDE7B, PDE8A, PDE8B, PDE9A, PHACTR1, PHACTR2, PHACTR3, PHACTR4, PPP1CA, PPP1CB, PPP1CC, PPP1R10, PPP1R11, PPP1R12A, PPP1R12B, PPP1R12C, PPP1R13B, PPP1R13L, PPP1R14A, PPP1R14B, PPP1R14C, PPP1R14D, PPP1R15A, PPP1R15B, PPP1R16A, PPP1R16B, PPP1R1A, PPP1R1B, PPP1R1C, PPP1R2, PPP1R2B, PPP1R2C, PPP1R3A, PPP1R3B, PPP1R3C, PPP1R3D, PPP1R3E, PPP1R3F, PPP1R3G, PPP1R7, PPP1R8, PPP1R9A, PPP1R9B, PPP2CA, PPP2CB, PPP2R1A, PPP2R1B, PPP2R2A, PPP2R2B, PPP2R2C, PPP2R2D, PPP2R3A, PPP2R3B, PPP2R3C, PPP2R5A, PPP2R5B, PPP2R5C, PPP2R5D, PPP2R5E, PPP3CA, PPP3CB, PPP3CC, PPP3R1, PPP3R2, PTPA, RAPGEF3, S100G

Column: pnas.2312511121.sapp.pdf-16-DGKQ
Genes (83): AKT1, AKT1S1, AKT2, AKT3, AKTIP, CDK5, CDK5R1, CDK5R2, CDK5RAP1, CDK5RAP2, CDK5RAP3, CLK1, CLK2, CLK3, CLK4, CLTA, CLTB, CLTC, CLTCL1, CLTRN, CSNK1A1, CSNK1A1L, CSNK1D, CSNK1E, CSNK1G1, CSNK1G2, CSNK1G3, CSNK2A1, CSNK2A2, CSNK2A3, CSNK2B, DGKZ, DLG1, DLG2, DLG3, DLG4, DLG5, DLGAP1, DLGAP2, DLGAP3, DLGAP4, DLGAP5, NBEA, NBEAL1, NBEAL2, NOS1, NOS1AP, NOS2, NOS3, NOSIP, NOSTRIN, NUCB1, NUCB2, OPCML, PITPNA, PITPNB, PITPNC1, PITPNM1, PITPNM2, PITPNM3, PLA2G10, PLA2G12A, PLA2G12B, PLA2G15, PLA2G2A, PLA2G2C, PLA2G2D, PLA2G2E, PLA2G2F, PLA2G3, PLA2G4A, PLA2G4B, PLA2G4C, PLA2G4D, PLA2G4E, PLA2G4F, PLA2G5, PLA2G6, PLA2G7, PLA2R1, SCGN, SRR, SYNGAP1
